Gene lists read by software from the paper's tables and supplementary files (Rummagene). Names were converted to human gene symbols, whatever the organism studied; row order is not kept.

Genes (7): CD163, CISD1, FN1, MCU, NLRP3, PIEZO1, PPIF
Column: MCO2-7-e71080-s001.docx-2-Target

Paper: PMC13670015
